Paper: PMC5940250
Gene lists read by software from the paper's tables and supplementary files (Rummagene). Names were converted to human gene symbols, whatever the organism studied; row order is not kept.

Column: JGP_201711965.nxml--Position_of_charge
Caption: Na+, and K+. Calculated pKa and log p-values for all compounds are listed in **Table 1**  Summary of compoundsp1p2p3p4p5p6p9p11p4 and p5
Genes (4): EXOSC9, EXOSC6, EXOSC10, EXOSC8
